Source: Rummagene, which extracts columns of genes from supplementary tables. Genes are given as human symbols even where the study used another organism, and not in the table's order.

Genes (5): CP, CS, F2, MAP3K14, OCA2
Column: fpsyg-16-1724618.nxml-Table_2-Unnamed_0

Paper: PMC12836305
